Gene lists read by software from the paper's tables and supplementary files (Rummagene). Names were converted to human gene symbols, whatever the organism studied; row order is not kept.

Genes (17): ADAMTS18, ADAMTSL3, APC, EPHA3, EXOC4, FBXW7, GNAS, GUCY1A2, KRAS, MAP2K7, MMP2, NAV3, PIK3CA, RET, TCF7L2, TNN, TP53
Column: v1.xml-Table_1-Unnamed_0

Paper: PMC3588108
